Paper: PMC9674708
Source: Rummagene, which extracts columns of genes from supplementary tables. Genes are given as human symbols even where the study used another organism, and not in the table's order.

Column: 10875_2022_1298_MOESM1_ESM.docx-0-Gene
Caption: covering all exons and intronic boundaries of genes associated with monogenic AID (Supplementary Table **S1**)  (DOCX 24 kb)
Genes (23): ADA2 ADAR AP1S3 ARPC1B CARD14 CDC42 IFIH1 IL10 IL10RA IL10RB IL1RN IL36RN LACC1 LPIN2 MEFV MVK NCSTN NLRC4 NLRP1 NLRP12 NLRP3 NOD2 OTULIN

Column: 10875_2022_1298_MOESM1_ESM.docx-0-Gene_1
Caption: covering all exons and intronic boundaries of genes associated with monogenic AID (Supplementary Table **S1**)  (DOCX 24 kb)
Genes (23): PLCG2 POMP PSMA3 PSMB4 PSMB8 PSMB9 PSMG2 PSTPIP1 RBCK1 RELA RIPK1 RNASEH2A RNASEH2B RNASEH2C RNF31 SAMHD1 STING1 TNFAIP3 TNFRSF11A TNFRSF1A TREX1 TRNT1 WDR1
